Paper: PMC3294197
Gene lists read by software from the paper's tables and supplementary files (Rummagene). Names were converted to human gene symbols, whatever the organism studied; row order is not kept.

Column: v1.xml-Table_3-Bonferroni_vs_Widschwendter_et_al_2007
Genes (12): CHFR, GATA4, GSTP1, IGF2, MGMT, MSX1, PTPRO, RB1, RUNX3, SFRP4, THRB, WT1

Column: v1.xml-Table_3-Benjamini-Hochberg_vs_Widschwendter_et_al_2007
Genes (8): BCL2, CHFR, ESR1, GATA2, RASSF5, SEMA6B, SUSD3, ZNF248

Column: v1.xml-Table_3-Bonferroni_vs_Irizarry_et_al_2009
Genes (10): ALOXE3, CELF2, DLK1, DLX5, EDNRB, GALR1, GATA4, GNAS, IGF2, MEST

Column: v1.xml-Table_4-Higher_Expression
Genes (10): GCK, IGFBP1, INS, IRS4, LEP, PRKCG, PRL, RETN, SERPINE1, TG

Column: v1.xml-Table_4-Unnamed_3
Genes (10): ACOX1, CEBPA, G6PC1, GSK3A, HK2, PCK2, PDPK1, PPP1CA, PTPRF, SLC2A1
